Paper: PMC9403296
Source: Rummagene, which extracts columns of genes from supplementary tables. Genes are given as human symbols even where the study used another organism, and not in the table's order.

Column: mmc3.csv--gene
Caption: Multimedia component 3
Genes (145): FXYD5, GIMAP4, S100P, NPL, MS4A6A, CLEC4A, CD37, BIN2, CCR2, CD74, RCSD1, G0S2, KCNA3, PAPLN, LPAR6, CCR4, CD1B, TNFSF12, PIK3CG, NCKAP1L, CD52, CCL3L3, LST1, CX3CR1, ANXA2, TLR4, PLEK, CCDC69, SACK1H, LPXN, MPEG1, IKZF3, HLA-DRB1, ARG2, HCLS1, PARP15, IRF8, ADA2, LY86, ARHGAP9, HLA-DOA, GPR34, ARHGEF6, MNDA, BANK1, IKZF1, PIK3CD, CERKL, MERTK, SCIMP, SASH3, JAML, FCRL5, CD53, MICAL1, EPHB2, EVI2B, KCTD12, DOK2, CD300LF, LCP2, SLCO2B1, ACAP1, FURIN, CD2, CD5, ITGAL, IL15RA, JCHAIN, STK17B, CSF2RB, P2RY10, SEPTIN1, PTPRC, MYO1F, CYTIP, FGR, DOCK2, HLA-DPB1, P2RY8, TRIM22, CDCP1, CD1E, CTSL, P2RY13, GPR174, ITGA4, BARX1, MS4A7, ARHGAP18, KLRB1, ERO1B, TREM2, HLA-DQA1, HLA-DMB, THEMIS2, HLA-DRB5, RASSF2, DCBLD2, TIPE2, HLA-DPA1, HPGDS, DOCK8, RHBDF2, NIBAN1, CIITA, IGSF6, ADPRHL1, TLR2, BTK, CYTH4, RASSF5, MAP4K1, PPP1R16B, HLA-DRA, FYN, CD84, CD69, CYP27A1, CXCR6, MS4A1, C16orf54, GIMAP8, ELAPOR1, DUSP2, SLC22A23, HLA-DOB, CYBB, GIMAP7, RIPOR2, POU2AF1, NLRP1, PTGDS, IRF4, GIMAP6, HLA-DMA, CLEC2D, SPN, ARHGAP30, MAN1A1, CD79A, HLA-DQB1, TBC1D10C, LAX1, INHA

Column: mmc4.csv--Gene
Caption: Multimedia component 4
Genes (23): BIRC3, PROCR, B3GALNT1, FURIN, KCTD12, NCEH1, CTSL, MS4A7, NUPR1, ERO1B, MERTK, ARG2, TIMP1, MT2A, APOL1, CCL3L3, CD74, CLEC7A, CCR2, PIK3CG, HLA-DRB5, INSL4, CDCP1
